Paper: PMC6200746
Gene lists read by software from the paper's tables and supplementary files (Rummagene). Names were converted to human gene symbols, whatever the organism studied; row order is not kept.

Column: 41419_2018_1124_MOESM2_ESM.xlsx-Cell_Cycle-Unnamed_0
Caption: Dataset 1
Genes (82): ABL1, ANAPC1, ANAPC10, ANAPC2, ANAPC4, ANAPC5, ATR, BUB1, BUB1B, BUB3, CCNA1, CCNA2, CCNB1, CCNB2, CCNB3, CCND1, CCND2, CCNE1, CCNE2, CCNH, CDC14A, CDC14B, CDC16, CDC20, CDC25A, CDC6, CDC7, CDK6, CDK7, CDKN1A, CDKN1B, CDKN1C, CDKN2A, CDKN2D, CHEK1, CREBBP, CUL1, DBF4, E2F1, E2F2, E2F3, E2F5, EP300, ESPL1, GADD45A, GADD45B, GADD45G, GSK3B, HDAC1, MAD1L1, MAD2L2, MCM3, MCM5, MCM6, MCM7, MDM2, MYC, ORC4, PCNA, PLK1, RAD21, RB1, RBL1, RBL2, RBX1, SKP1, SMAD2, SMAD3, SMAD4, SMC3, STAG1, STAG2, TFDP2, TGFB1, TTK, WEE1, YWHAE, YWHAG, YWHAH, YWHAQ, YWHAZ, ZBTB17

Column: 41419_2018_1124_MOESM2_ESM.xlsx-Cell_adhesion-Unnamed_0
Caption: Dataset 1
Genes (39): ALX1, AMIGO2, AMIGO3, ATP2C1, B4GALNT2, CADM1, CADM3, CALCA, CD164, CD47, CDK5R1, CDKN2A, CELSR1, CERCAM, CLDN1, CLDN10, CLDN11, CLDN23, CLDN3, CLDN9, COL13A1, CYFIP2, DLG1, EGFR, GTPBP4, ITGB1, ITGB2, LMO4, NCAM2, NECTIN1, NECTIN2, NECTIN3, NF2, NLGN1, NPTN, RASA1, ROBO2, SYK, VANGL2

Column: 41419_2018_1124_MOESM2_ESM.xlsx-Pluripotent-Unnamed_0
Caption: Dataset 1
Genes (35): BMPR1A, CDC73, CTNNB1, CTR9, DDX6, DIS3L2, EIF4E, EIF4ENIF1, EOMES, FGF4, FGFR1, FZD7, KIT, KLF4, LEO1, MED10, MED14, MED17, MED27, MED28, MED30, MED7, METTL3, MTF2, NIPBL, PHF19, PRDM14, RIF1, RTF1, SETD6, SMC3, STAT3, TET1, TRIM8, TUT4

Column: 41419_2018_1124_MOESM2_ESM.xlsx-Lung_Development-Unnamed_0
Caption: Dataset 1
Genes (69): ACVR2B, ADA, ADAMTS2, BAG6, BMP4, BMPR1A, CCDC39, CRISPLD2, CTNNB1, EIF4E, EIF4EBP1, EP300, EPAS1, ERRFI1, FGF18, FGF2, FGF8, FGF9, FGFR1, FGFR2, FOXA1, FOXJ1, FOXP1, FSTL3, GLI1, GLI3, GPC3, GPSM2, GRHL2, HEG1, HES1, HNRNPK, HOXA5, ID1, ITGA3, LAMA5, LHX3, LIPA, LOX, MAP2K1, MAP2K2, MAPK1, MYCN, NFIB, NKX2-1, NOG, NOTCH1, NUMB, PDPN, PITX2, RAB3A, RBP4, SEC24B, SHH, SMAD2, SOX11, SOX9, SP3, SPRY2, SREBF1, SRF, STK40, TAB1, TMBIM6, VEGFA, WNT5A, YAP1, ZFPM2, ZIC3

Column: 41419_2018_1124_MOESM2_ESM.xlsx-Neuronal-Unnamed_0
Caption: Dataset 1
Genes (174): ABAT, ABCC8, ACHE, ACTN2, ADCY1, ADCY2, ADCY3, ADCY4, ADCY5, ADCY6, ADCY8, ADCY9, AKAP5, AKAP9, ALDH2, AP2A2, AP2M1, AP2S1, ARHGEF9, BRAF, CA10, CACNA1B, CACNA2D3, CACNB2, CACNB3, CACNB4, CALM1, CALM2, CAMKK1, CCNB2, CCNT1, CDC20, CHAT, CHRNA4, CHRNA5, CHRNA7, CHRNB1, CHRNB4, CKS2, CNR1, COMT, CREB1, DLG1, DLG3, DNAJC5, E2F2, E2F7, EIF4EBP2, GABBR1, GABBR2, GABRA5, GABRB2, GABRB3, GAD1, GJC1, GLS, GLS2, GLUL, GNAI1, GNAI2, GNAI3, GNAL, GNB1, GNB2, GNB5, GNG10, GNG4, GNG5, GNG7, GNG8, GNGT2, GRIA2, GRIA4, GRIK2, GRIK3, GRIN2A, GRIN2B, GRIN2C, HCN1, HCN2, HCN4, HSPA8, KCNA1, KCNA2, KCNA3, KCNA5, KCNA6, KCNAB2, KCNAB3, KCNB1, KCNB2, KCNC1, KCNC3, KCNC4, KCND2, KCND3, KCNF1, KCNG1, KCNG3, KCNH1, KCNH3, KCNH4, KCNH5, KCNH8, KCNJ10, KCNJ11, KCNJ12, KCNJ6, KCNK1, KCNK10, KCNK13, KCNK2, KCNK4, KCNK9, KCNMB3, KCNMB4, KCNN1, KCNN2, KCNQ1, KCNQ2, KCNQ3, KCNQ4, KCNQ5, KCNS1, KCNV1, KIF23, LHX6, MAOA, MAP1LC3A, MAPK1, MDM2, MYO6, NCALD, NEFL, PANX1, PANX2, PICK1, PLCB1, PRKACB, PRKCA, PRKCB, PRKCG, RAF1, RASGRF2, RGS12, RIMS1, RPS6KA2, RPS6KA3, SLC17A7, SLC18A2, SLC18A3, SLC1A2, SLC1A6, SLC32A1, SLC5A7, SLC6A3, SNAP25, SNCAIP, STX11, STX16, STX1A, STX3, STX4, STX5, STXBP1, SUV39H1, SYN1, SYN2, SYN3, SYT2, UBE2C, UNC13B, VAMP1, VAMP2
